Paper: PMC12550236
Gene lists read by software from the paper's tables and supplementary files (Rummagene). Names were converted to human gene symbols, whatever the organism studied; row order is not kept.

Column: main.nxml-Table_4-GeneSymbol1
Genes (24): ANGPTL5 BRCA1 BUB1 CDK1 CENPP COL28A1 COMP CRHBP DCK DCLK2 EPYC FOXM1 GADD45B HK2 HMMR INHA LCAT OSCP1 OSTN RRM2 SEMA3F SMC2 THBS2 XKR9
